Paper: PMC11964722
Gene lists read by software from the paper's tables and supplementary files (Rummagene). Names were converted to human gene symbols, whatever the organism studied; row order is not kept.

Column: MI2025-8833556.nxml-Table_2-cis-eQTL
Genes (10): IL2RA, PAAF1, SAPCD1, NET1, FSD1L, PPRC1, FBLN1, TLDC2, KIF11, SERPINH1
